Paper: PMC7779902
Gene lists read by software from the paper's tables and supplementary files (Rummagene). Names were converted to human gene symbols, whatever the organism studied; row order is not kept.

Column: Supplementary_Data3.xlsx-CancervsNormal-Unnamed_4
Caption: that were upregulated and 459 phosphosites that were downregulated compared with in normal tissues (**Table SII**)  Supporting Data
Genes (367): AAAS AAK1 ABCB11 ABCB4 ABCC2 ABCC3 ABCC6 ABHD15 ABLIM1 ABLIM3 ACACB ACTG1 ADAR ADH1A ADH4 AFDN AGL AHNAK AK4 AKAP1 AKAP13 AKR1D1 AKR7A2 ALAD ALDOA ALDOB ALDOC AMPD2 ANK3 ANXA2 ANXA4 ANXA6 APMAP APOB APOE APRT ARFGAP1 ARFGAP2 ARHGAP17 ARHGAP35 ARHGDIA ARHGEF10L ARHGEF12 ARHGEF40 ARVCF ATAD2 ATL3 ATP2B1 ATP2B2 ATP2C1 BACC1 BAIAP2 BAIAP2L2 BIN2 BRD4 C1R C1orf198 CAMK2D CAMKK2 CAP2 CAVIN2 CBR1 CDK11A CGN CHD4 CLCC1 CLIP1 CLTA CNOT12 COBLL1 COPE CORO7 CRYAB CTNND1 CYB5R1 CYB5R3 CYP17A1 CYP27A1 CYP51A1 DDI2 DDX19A DDX3X DDX3Y DGAT1 DHCR7 DHX9 DIDO1 DIP2B DLG1 DMD DNAJC30 DNPH1 DOCK2 DOCK7 DSG2 DSP DST DUT ECHDC3 EEF1D EIF3F EIF4G1 EIF5 EIF5B EMD ENO1 EPHX1 EPS15L1 EPS8L2 ERBIN ERC1 ESRP2 ESYT2 EVI5 EVL EXOC3L4 EXOC4 FAH FASN FBL FBLN2 FBN1 FGA FKBP15 FLNB FN1 FRK FXR1 GAPDH GATAD2B GFM1 GJB1 GLUD1 GOLGA4 GOLM1 GOLM2 GSTA1 GTF2I H1-4 HCFC1 HDLBP HMGN1 HNRNPA0 HNRNPA2B1 HNRNPD HNRNPK HNRNPL HNRNPM HP1BP3 HSD17B4 HSP90AA1 HSP90AB1 HSP90B1 HSPB1 INF2 IQGAP2 IQSEC1 ITPRID2 KANK2 KCTD12 KHDRBS1 KHSRP KLC4 KPNA3 KRT18 LAP3 LARP1 LCP1 LEMD2 LLGL2 LMCD1 LMNA LMNB1 LMNB2 LMO7 MACF1 MAP1B MAP2 MAP2K2 MAP4 MARCKS MARCKSL1 MARK2 MCM2 MCM3AP MDC1 MFF MIA3 MICALL1 MIOS MSN MTA1 MTCH1 MTMR12 MYO18A NCBP2 NCK1 NCOA5 NDRG1 NDRG2 NEK9 NELFE NES NFIC NIBAN2 NIPBL NOC2L NONO NOP56 NOS3 NUCLEOLIN NUMA1 NUP50 OCIAD1 OPTN OSBPL11 OSTM1 OXR1 PALM2AKAP2 PALM3 PARVA PCK2 PCM1 PCYT1A PDCD6IP PDLIM5 PDS5B PEBP1 PEX19 PGAM1 PGD PGM2 PHF3 PHGDH PHKG2 PHLDB2 PIK3C2A PKP2 PLEC PLEKHA4 PLEKHA6 PLEKHA7 PLG PLIN1 PLIN5 PML PMVK PNN PPHLN1 PPIG PPIP5K2 PPL PPP1R12A PPP1R12C PRDX1 PRKAR1A PRKAR2B PRKCH PRKDC PSMB10 PSMD2 PSMD4 PTGFRN PUM1 RAB10 RABL3 RAD23B RANBP1 RANBP2 RASIP1 RBM12B RBM14 RBMX RCN1 REPS1 RFC3 RIC8A ROBO1 ROCK1 RPL13 RPL15 RPL18A RPL34 RPRD2 RPS14 RPS27 SBF1 SCRIB SEPTIN9 SERBP1 SF3B1 SFN SFPQ SHMT2 SIN3A SKP1 SLC15A4 SLC20A2 SLC38A10 SMARCC2 SND1 SNTB1 SNTB2 SNX2 SORBS1 SORBS2 SORBS3 SPTBN1 SPTBN2 SQSTM1 SRPRA SRRM1 SRSF4 SRSF7 STARD10 STMN1 STOM STUB1 STX12 STX7 STXBP3 SULT2A1 SYNE1 SYNPO TALDO1 TBC1D24 TBC1D9B TCEA3 TERF2IP TEX2 TF TFRC TGOLN2 THOC1 THOC2 THOC5 THRAP3 TJP1 TJP2 TLN1 TMPO TNS1 TNS3 TOP2B TP53BP1 TPI1 TPR TRA2A TSLIG2 TXNL1 UBTF UGDH UGP2 UQCRFS1 USP15 UTRN UVSSA VAPB VIM VPS50 WDR26 XRCC6 ZC3HAV1 ZFP36L1 ZFYVE19 ZMYND8 ZNF687
